Source: Rummagene, which extracts columns of genes from supplementary tables. Genes are given as human symbols even where the study used another organism, and not in the table's order.

Genes (18): ACTB, ALB, ERN1, GALE, HBA1, HBA2, HBB, HP, KRT10, PF4, PF4V1, PI16, PPBP, PRSS1, PRSS3, RPL11, THBS1, ZNF534
Column: pr4c00298.nxml-Table_2-gene_symbol; pr4c00298_si_002.xlsx-Table_S1-SYMBOL

Paper: PMC11459594
